Gene lists read by software from the paper's tables and supplementary files (Rummagene). Names were converted to human gene symbols, whatever the organism studied; row order is not kept.

Genes (10): ATG7, BECN1, CXCR4, GAPDH, LIN28A, MMP15, MMP9, NANOG, POU5F1, SOX9
Column: fonc-10-00311.nxml--Unnamed_0
Caption: were analyzed by 2ΔΔCt method. All the primers used in this research are in **Table 1**  Primer sequences are shown for all genes testedGAPDHCXCR4OCT4NANOGSOX9LIN28MMP9MMP15ATG7BECN1

Paper: PMC7083143
